Paper: PMC10906463
Source: Rummagene, which extracts columns of genes from supplementary tables. Genes are given as human symbols even where the study used another organism, and not in the table's order.

Column: jciinsight-9-168517-s120.xlsx-Supp_Table_2-Supplemental_Table_2_Differentially_Expressed_Genes_of_Metastatic_Breast_Cancer_Bone_Patient_Cohort
Genes (235): TNFRSF1A, TAP2, BAD, PSMB10, ANLN, IFNGR2, THY1, TNFSF10, FCAR, HLA-E, SERPINA1, MICB, RPTOR, FADD, S100A12, PTPN11, IKBKG, S100A9, PTPRC, IGF2R, CD79A, JAK1, MTOR, IL32, S100A8, NFKB2, IKBKB, CCL5, TAPBP, MYC, SLC11A1, VHL, TLR8, CDC20, CDK6, P2RY13, CCNE1, ROCK1, APLNR, FANCA, ANGPT1, HLA-B, NEIL1, ENO1, VSIR, MAP3K7, TGFB1, TBXAS1, STING1, BRD3, CD27, COL11A1, GIMAP4, GLUL, CSF2RB, LILRB2, ITPK1, CCL18, LAIR1, TNFRSF25, TNFRSF1B, ARID1A, HDAC5, HRAS, AQP9, BNIP3, PARP4, EZH2, NGFR, ITGB2, SAMD9, CSF1, HLA-F, BNIP3L, TYMS, PIK3CD, FAP, NOTCH2, MS4A4A, SYK, CD48, P4HA2, TMEM140, MGMT, ADM, CXCL12, CD68, BAX, GBP4, IFITM2, HLA-A, NFAM1, BCL2, TIE1, IRF1, FCGRT, BRD4, RRM2, PVRIG, GPSM3, LILRA5, CD36, CTSW, CCL4, CXCL2, IL6R, THBS1, IER3, ALDOA, B2M, SELL, IFNGR1, MSH6, HELLS, CXCR4, MLH1, CDKN2A, HK1, CEBPB, CD58, SNAI1, PC, NRAS, APC, IL1R2, EXO1, APOE, TNF, CGAS, DUSP1, ITGAL, ENTPD1, TNFRSF14, MKI67, IL16, DDB2, HLA-DMA, SLC7A5, SIGLEC1, CYBB, CCL14, UBE2T, UBA7, CHUK, CD47, SERPINH1, LTB, CENPF, SMAD5, EPM2AIP1, ZEB2, PFKM, CCNB1, HMGA1, RPL23, IL10RA, ZAP70, FUT4, PSMB5, C7, LGALS9, CDK2, PIK3CG, ITGAX, CCND3, RPS6KB1, IRF4, MXI1, MMP9, CSF3R, LDHB, CD3D, ITGB3, HLA-DRB1, PRR5, BIRC5, MFNG, PFKFB3, ARG1, POLD1, IFI35, CD8A, PIAS4, DNMT1, DAB2, NOTCH1, SLC1A5, SGK1, TPI1, VCAM1, TLR2, BCL2L1, HCK, CD163, MYD88, TNFSF13, PSMB8, IL7R, NFATC2, IRF2, MELK, TCF3, ATM, C5AR1, KAT2B, CD74, APOL6, CD69, RELA, ICAM3, SLC2A1, PIK3R2, SNCA, TLR4, ITGAM, PKM, GZMK, NLRC5, BRIP1, FPR1, GLS, JAK2, FCN1, HLA-C, RBL2, NKG7, ANGPTL4, SIGLEC5, LYZ, MRE11, PDZK1IP1, CTSS, MMRN2, KLRD1, ITGA4

Column: jciinsight-9-168517-s120.xlsx-Supp_Table_3-Supplemental_Table_3_Digital_Spatial_Profiling_PanCK_ROI_Counts_of_Metastatic_Breast_Cancer_Bone_Patient_Cohort; jciinsight-9-168517-s120.xlsx-Supp_Table_4-Supplemental_Table_4_Digital_Spatial_Profiling_CD68_ROI_Counts_of_Metastatic_Breast_Cancer_Bone_Patient_Cohort; jciinsight-9-168517-s120.xlsx-Supp_Table_5-Supplemental_Table_5_Digital_Spatial_Profiling_CD3_ROI_Counts_of_Metastatic_Breast_Cancer_Bone_Patient_Cohort
Genes (34): S100B, FOXP3, CD163, LAG3, CD8A, CD274, CD68, CD276, BCL2, PDCD1LG2, CD40, STING1, VSIR, ARG1, GZMB, HAVCR2, GAPDH, PTPRC, SMN1, CEACAM8, CD44, CD34, IDO1, CD86, PTEN, TNFRSF18, CD14, IL7R, CD4, CD27, CTLA4, ICOS, NCAM1, CD80

Column: jciinsight-9-168517-s120.xlsx-Supp_Table_7-Supplemental_Table_7_Differentially_Expressed_Genes_of_Matched_Breast_Cancer_Tumor_and_Metastatic_Bone_Patient_Cohort
Genes (202): CLEC5A, FZD8, RIPK3, GHR, CCL4, CD38, ENTPD1, CCNB1, PFKFB3, ADORA2A, TNFRSF10C, BCL2, CDKN1A, C5, DTX4, STC1, SLC11A1, CDKN2B, RICTOR, RAD51C, CX3CR1, CYBB, BRIP1, TNFAIP3, TGFBR1, CDC20, TWF1, CDK6, TNF, PIK3CA, P2RY13, RPS6KB1, MICB, TLR2, MELK, FANCA, LY96, VEGFC, BRCA1, TNFAIP6, CCR5, MYCT1, CDH5, JAK2, ERO1A, NFAM1, SNAI1, ANGPT1, VHL, DNMT1, EXO1, RRM2, API5, HMGB1, CDH11, RIPK1, ITGAE, ADAM12, TAF3, NFIL3, IL6R, WNT2B, MS4A6A, KIF2C, MMP7, APC, ITGAM, RAD51, TAPBPL, TNFSF13, BRCA2, PCK2, CCL18, IFITM2, TLR7, HK2, PFKM, FSTL3, TGFB1, P4HA1, KAT2B, WDR76, MAP3K8, SLC7A5, FOSL1, MAP3K5, SMAP1, TLR1, SAMD9, TNFRSF25, FCGR2A, SLC1A5, MSH6, MMP9, CD86, LIF, SLC2A1, TNFRSF10B, ELOB, MKI67, HCK, SPRY4, MRE11, EZH2, WNT5B, MSH2, EGFR, ICAM2, GPSM3, PLOD2, CGAS, RAD50, PC, FUT4, ICAM3, BCL2L1, LAMB3, EPM2AIP1, IRF5, NCAM1, CDH2, IGF2R, CASP3, TNFSF8, PTEN, COL17A1, ANLN, GOT2, NEIL1, MAP3K7, PTCD2, PIK3R5, LTBP1, GLUL, RNLS, CD163, BIRC5, CDKN2A, CCND3, IL10RA, GPC4, KIT, UBE2T, TNFRSF11B, PTPN11, PPARG, STAT4, HELLS, THBD, GPR160, ZEB2, TYMS, PRKCA, BMP2, PIK3CG, DUSP5, EIF2B4, FPR1, PVRIG, BID, MS4A4A, CEP55, HK1, CASP9, ID4, PPARGC1B, IL7R, OLFML2B, CLEC7A, VCAM1, PARP12, HEY1, SIRPB2, ESR1, IFT70A, CD36, RBL2, CSF3R, CD300A, SFXN1, SNCA, BCAT1, RUNX3, LILRB2, CCR2, IRF2, ALDOC, NKG7, SPP1, PARP4, CXCR4, CMKLR1, E2F3, BNIP3L, CCNE1, BNIP3, FCGR2B, HAVCR2, FLT1, PMS2, MLH1, UBE2C

Column: jciinsight-9-168517-s121.xlsx-Fig_1B-Probe_Name
Genes (760): LILRA5, TREM1, CD27, GMIP, MYD88, CD96, HEY1, SPRY4, CSF3R, IFIT3, MMP7, SREBF1, PECAM1, OTOA, CD3G, PDGFRB, HK1, RAD51C, TGFB2, ERO1A, SIGLEC1, RELN, LILRB2, SIRPA, FGF18, CXCL12, PC, RIPK1, CD5, CCL8, CEACAM3, TRAT1, RORC, PDCD1, BAMBI, PIK3CA, CCL20, NRAS, FUT4, IL1RN, SMAD5, WNT2B, KLRK1, CCL4, MSH6, IRF7, ICAM3, SLC1A5, EDN1, VSIR, HCK, CD79B, MET, TLR4, PRF1, TLR1, DPP4, SMAP1, OAS1, HLA-DPB1, RASGRF1, DNMT1, BAX, CD40, OLR1, STC1, FOXP3, CCND1, HLA-DQA1, WNT10A, CCND2, GOT1, TDO2, CMKLR1, PLOD2, LAMB3, RSAD2, CD40LG, GPC4, IL2RB, ICOSLG, CCL2, WNT2, SF3A1, KIR3DL1, GZMM, SFXN1, CDKN1C, SRP54, BID, IRF4, WNT4, MYCT1, MAML2, IFITM1, ABCF1, JAG2, PVR, DDB2, CDKN1A, FASLG, RELA, IL10RA, BLM, LDHA, MTOR, MARCO, NOTCH2, CST2, PRKACB, MKI67, NRDE2, IL22RA1, PDK1, CX3CL1, E2F3, DTX4, HLA-DRA, IL1R2, GHR, ITGAV, CXCR3, ZC3H12A, MRC1, KDR, STAT3, RRM2, MAGEA1, IL10, TSLP, IL16, ITGB8, CCNO, HDAC5, BIRC5, ATM, CD244, FLNB, MS4A6A, HELLS, CD86, RASAL1, IHH, TWF1, CD3E, TFRC, MAGEA4, TAP1, HNF1A, VEGFA, NFKBIE, OLFML2B, PNOC, ITGAE, ITGA2, MRPL19, HLA-DOA, B2M, CENPF, P4HA1, C1QA, HLA-DOB, MFNG, TNFSF13B, GBP4, ICAM2, H2AX, PIK3CD, CEBPB, AXL, CSF2RB, SFRP4, CD79A, SBNO2, MLH1, ATF3, SAMD9, TGFB1, ICAM1, LY96, ADGRE1, CCR2, NECTIN2, HMGB1, CD69, FADD, RPL23, TIE1, KLRB1, ANLN, NCR1, UBE2C, REN, PIK3CG, TICAM1, IRF9, MGMT, HLA-DRB5, CD2, TREM2, CD8B, CXCL6, IFNAR1, NF1, SLC11A1, CD274, TMUB2, STAT2, S100A12, IFIT1, ARG2, ITGAM, MS4A2, MS4A1, MS4A4A, TNF, CSF1R, TNFRSF11B, CD14, ACVR1C, EIF5AL1, CD19, PTEN, IL1A, OAS3, CXCR4, TNFAIP6, IFI16, IL11, SOX2, BNIP3, APLNR, TNFRSF11A, CXCL16, KAT2B, APOL6, ZEB1, CDH1, CDKN2A, PMS2, PIK3R2, RIPK3, PCK2, FZD9, AQP9, OAS2, ELOB, MMP1, PSMB10, PRKCA, CXCL14, KIR2DL3, TNFRSF18, COL4A5, IFIT2, MYC, A2M, ARG1, IFNGR1, BBS1, CGAS, EIF2B4, IL11RA, PTCD2, LIF, TNKS, WDR76, MICB, CCR5, FAS, ANGPT2, KRAS, FCN1, PLA1A, IL2RG, ITGAL, IRF5, DIPK2B, HLA-DRB1, NLRP3, API5, ITGA1, NGFR, GUSB, ZEB2, IFITM2, ITPK1, EXO1, ARNT2, TNFSF13, ALDOC, CSF1, SDHA, BNIP3L, DEPTOR, PDGFA, GPSM3, CXCL9, RAD51, SNCA, CASP8, IKBKG, IFNG, VCAN, APC, TNFRSF25, TRIM21, POLD1, CD70, PLA2G2A, IRF8, BAD, TP53, ERBB2, CDKN2B, MAGEC2, DNAJC14, EGR1, LY9, RPTOR, HLA-C, WNT5B, EPM2AIP1, ICAM5, CTAG1B, CD6, IL12RB2, SPP1, SELL, CCR4, GNLY, MLANA, LYZ, KIF2C, IER3, DEFB134, CXCL5, NECTIN1, HK2, TIGIT, JAK2, HLA-F, C7, GNG4, BTLA, SOX10, CCNA1, ITGA4, DTX3L, NFKBIA, RICTOR, TMEM140, NID2, DKK1, EIF2AK2, RAD50, CCL19, CES3, CCL14, TNFRSF4, HDAC3, HMGA1, IL2, HLA-DQB1, CCNB1, CTSW, MAP3K7, CD163, GLUL, HAVCR2, OASL, IL4, BIRC3, VEGFB, HLA-A, GIMAP6, WNT5A, MAP3K8, IRF1, EZH2, IFNGR2, PKM, GZMH, FCGR2B, RIPK2, TLR2, C1QB, IFNA1, PARP9, CXCL10, FPR3, ID4, IGF2R, CXCR6, BRIP1, NFIL3, CD8A, TLR9, TNFRSF17, WNT3A, SELP, TNFRSF10C, CYBB, CD247, UBB, PF4, EGF, NEIL1, TBC1D10B, LOXL2, CSF3, IKBKB, TPM1, PVRIG, VHL, ESR1, CD47, THBD, UBE2T, TPI1, CLEC5A, EPCAM, IL1B, STAT1, SIGLEC5, CD28, PARP12, MICA, TNFSF12, PTPRC, PSMB9, GLUD1, LCK, CDK2, FBP1, IL15, CX3CR1, CXCL11, MAGEC1, CCL5, FCGR1A, NFKB2, CDC25C, LTB, COL11A2, COXFA4L2, ADM, NCAM1, CHUK, IL21R, CCL13, MELK, LDHB, PALMD, DLL4, IL6, WNT7B, HDC, MAP3K5, HLA-E, GAS1, TCF3, BRD3, ALDOA, PRLR, RNLS, TNFAIP3, VTCN1, IL18, CDH5, GLI1, TWIST2, GLS, TBP, TYMP, TNFRSF9, MAPK10, CNTFR, BRCA1, MMP9, TGFB3, BCL2L1, ROR2, TBXAS1, CLEC7A, ICOS, SFRP1, GOT2, IL6R, IFI35, CXCL3, STK11IP, IFIH1, TNFSF10, CBLC, RUNX3, DUSP2, ANGPTL4, COL11A1, APOE, RB1, TNFSF4, VEGFC, ZAP70, TBX21, MAP3K12, BATF3, CDH11, UBA7, TNFSF9, RPL7A, TLR7, ITGB2, LAMC2, RELB, KIT, SLC7A5, HLA-DMA, C5, ROBO4, APH1B, FZD8, LAIR1, NOS2, TAPBP, PDCD1LG2, KIR3DL2, WNT11, ROCK1, SERPINH1, GBP2, PTGS2, TLR8, CD68, LILRB4, ULBP2, MAGEA12, PIK3R5, SOCS1, PTPN11, FLT1, FCGR2A, CASP9, TNFRSF8, POLR2A, IFI27, IRF3, TCL1A, AKT1, CD300A, RBL2, OAZ1, GZMA, HDAC4, MXI1, FCRL2, CTLA4, MAGEB2, CXCL1, CRABP2, NOTCH1, BCAT1, LILRA1, CD58, CCND3, BRD4, CCL22, PTGER4, AREG, TNFRSF1A, PARP4, TAPBPL, MX1, FCGRT, SLC2A1, CCL18, ENTPD1, FANCA, ANGPT1, NFAM1, CDK6, CD38, HERC6, CD80, PRKAA2, IL33, CD84, PROM1, FGF9, LILRA3, IFT70A, LGALS9, TYMS, MRE11, PSMB8, ADAM12, MSH2, ARID1A, NFATC2, GIMAP4, SERPINA1, SOX11, CD1C, CDC20, SERPINB5, P4HA2, PRKX, CLEC4E, COL6A3, TNFRSF14, G6PD, CD276, PUM1, PGPEP1, TLK2, HRAS, IFI6, PPARG, GZMB, ISG15, SPIB, IRF2, ADORA2A, NLRC5, SH2D1A, PDZK1IP1, GPR160, VCAM1, IL17A, TWIST1, SLC16A1, LTBP1, HDAC11, CLEC14A, P2RY13, ERCC3, SYK, BMP2, HLA-DPA1, LAMA1, PSMB5, C5AR1, TNFRSF10B, GZMK, GBP1, BRCA2, CXCL13, HES1, HSD11B1, PFKM, TGFBR2, SIGLEC8, CASP3, ITGAX, TAP2, CPA3, FGFR1, ITGB3, EIF4EBP1, JAK3, NT5E, COL17A1, CSF2, JAG1, IL24, DLL1, DAB2, FGF13, BBC3, SIRPB2, TRAF1, SLAMF7, BLK, S100A8, PIK3R1, CTNNB1, TNFRSF10D, EGFR, FAP, IL7R, BCL6B, TNFRSF1B, SAMSN1, CCNE1, PFKFB3, IL2RA, FCAR, TAF3, LRRC32, MFGE8, C2, NBN, THBS1, COMP, CTSS, ITGA6, CD36, NKG7, TGFBR1, PDGFB, SHC2, LAG3, IDO1, CDH2, KLRD1, ENO1, CASP1, IL18R1, PRR5, CD209, CD3D, PPARGC1B, CD48, TNFSF18, CXCR2, SGK1, THY1, RPS6KB1, TLR5, DUSP5, SNAI1, HLA-DQA2, FYN, CD7, NOD2, HIF1A, F2RL1, AXIN1, PSMC4, JAK1, SELE, NFKB1, DUSP1, PIAS4, IL34, TLR3, FOSL1, CXCL8, CCL7, COL5A1, STING1, S100A9, BCL2, CD4, STAT4, CD74, CD44, TNFSF8, INHBA, EOMES, FSTL3, FPR1, CEP55, IL32, CXCL2, MMRN2, CCL21, FAM124B, HLA-DMB, HLA-B
